Paper: PMC12884834
Gene lists read by software from the paper's tables and supplementary files (Rummagene). Names were converted to human gene symbols, whatever the organism studied; row order is not kept.

Column: Table1.xlsx-Suppl_Table_S1-Unnamed_6
Genes (474): ELAC2, SASH1, SH2D6, PTGS1, GREB1L, ASAH1, NPIPB5, KLRG2, ACADL, CUBN, ARHGEF10, CELA3A, LEPR, TYMS, VPS13B, MTERF4, MARK4, KCNH4, PLA2G15, DCTN6, SGSM1, STK31, RTL1, FMO1, ENTREP2, CSMD1, ADAMTS12, DKKL1, DPH2, CRISP1, SNCAIP, MAPK8IP3, PRR5L, SLC7A9, MUC17, ATP1A2, C6orf118, SEMA6D, LRRC4B, MMS22L, MAGI1, NIBAN1, ARMC9, CROCC, SHC1, ACP2, RANBP2, ZC3H12C, HNF1B, HEBP2, APOBEC3H, BCL11A, UNK, RABEPK, IL18, KIF23, PHF7, RNPS1, SLC35D2, KIAA0825, NALCN, IL21R, ZNF273, SCAP, TLR4, FOXA1, SDCCAG8, AGBL5, GABBR2, FKBP15, UBTF, ANK3, FBXL15, TENM4, AP1G2, SLIT2, NUBPL, HAO1, CAMK2D, MSRB2, ZBTB7C, HNRNPDL, LEPROTL1, NUS1, BCL2L11, MFN1, MCHR2, TSPAN18, MTCH2, THOC6, HUWE1, PLXNA3, ADAMTS18, POLR3E, BEND4, PYHIN1, RBMXL2, ERBB4, ZNF20, DCX, CTNNA2, LGR6, NVL, CCDC122, SFI1, RHBDD3, OTOF, APPL1, RLF, FGD5, TBCD, ALG13, CDH10, DNAJA3, DHX8, A1CF, SEPSECS, SYN1, INPP5B, KNSTRN, THSD7B, LRRC7, CABYR, TNFRSF21, MRPS21, ZFYVE1, ACTN3, TRPC3, IVD, ZNF43, SOD2, SMURF2, TTC34, ALDH5A1, MYCBPAP, ETAA1, CLCN7, IDNK, HAVCR1, SNX30, BLK, INPP5E, GLIPR1L2, LRPPRC, ATP11C, EXOC3L1, PPP2R1A, GRIP1, NACC1, LLGL1, RYR1, FAM227A, TANC1, CDH1, RGS8, CHFR, NAA25, IL5RA, SPACA7, LCTL, SCN4A, EYS, DNAH17, ITIH4, ANK1, ALPK1, FLVCR2, ENDOV, GAB3, OR11H7, MED13L, SPTBN2, UBR3, EIF3L, CCDC190, GARIN1B, CADPS, SUGCT, IFNAR2, RIC3, ADGRA3, CHGA, C1QTNF9B, SATL1, MUCL3, PCDHA8, GRIPAP1, CCDC154, NBPF1, PRKCB, SETD2, EFHD1, SCN10A, KLK10, PDIA2, RAD51, MCF2L2, CABIN1, EVA1C, CHD8, MAGT1, CAMKMT, ZNF608, GALM, PSIP1, NIPAL1, WDR88, APLF, VPS16, ALPI, DACT1, MKI67, KHDC4, WDR86, IPO13, PPP1R9B, PHC3, ZSCAN2, MED12, NUCB2, FAM91A1, OR2A7, ATP8A2, CKS1B, ALG5, ANKRD18B, UVSSA, RHBDL1, TMEM98, CCDC116, DRC2, PTPRS, ADSS1, POLR2F, SLC37A3, ELK1, POLE, ABCD1, NOTO, PSMB8, DCLK1, RINT1, HSDL1, SPG7, USP9X, EPHA1, ADGRF4, NUAK2, DDX23, HDAC10, S100A1, SLC4A2, PPP1R21, PDZD7, SNTN, DENND4B, ZNF729, PRM2, TSC22D3, PAX2, SULF2, SLC9A7, LMNB1, ADA, MKS1, HSD11B1, CAPRIN1, KLRC2, MUC19, CR1, SHANK2, MCM4, WBP11, PNPLA2, ATG12, MICB, ANO1, SPATA4, CANX, CEP290, LILRB1, C2CD3, RFX1, OLR1, ADGRB3, UMODL1, FBH1, COP1, PRKACA, THAP8, TCEA3, RS1, MYO7B, MRPS25, LRRC49, SLC26A2, AJUBA, LEMD3, CERS3, ROBO3, WDR37, DNAAF10, AUTS2, NDUFA3, SLC29A1, CCNY, ARHGAP27, OBSCN, ARHGEF16, BRD10, SPPL2A, SYN2, RPS12, IL12RB1, CPA3, KCNA4, EXOC3L4, TNRC6C, PGC, SKOR2, TFDP2, FOXRED1, LBH, XBP1, CDCA7, SZT2, WWC1, DNMT3A, PACS1, SLCO5A1, PDE4DIP, ARHGEF18, TBX3, COL26A1, MALRD1, MAGEE1, ZNF675, NFKBIZ, INPP5D, PLEKHO1, CIT, CELSR2, ZNF658, ZNRF1, PLRG1, ANKRD40, FAM241B, BRF1, KCNV2, SF3A1, RGSL1, SERPINA11, MEST, ADGRB1, GPR158, ZNF430, NCOA5, SPATA31H1, JPH3, ARID1A, ASPM, LINGO2, RYR2, IQSEC2, FLG2, MAGEH1, PLS3, EHMT1, CROT, MYOG, ANKRD34C, CLCN1, GPHN, TYK2, PARP11, C3AR1, CAND1, SLC25A24, EIF4ENIF1, PRRC2B, MYCBP2, TMEM201, SH3GL2, GOLPH3L, UEVLD, LRP8, HMCN2, UPP2, SACK1C, DIS3L2, TUBB8, RTL5, RELN, HMCN1, MGAM, TTN, ZNF799, LDLRAD1, SH3D19, MAPKBP1, HERC2, PIEZO2, GRIA4, SPINK14, SGSM3, KALRN, SPDYE1, PTPN12, ZNF793, ATAD2B, DUSP15, SIN3A, ZNF234, TET3, PEX5L, NPIPB4, RFLNB, YIPF4, CNTNAP1, ZC3H12D, HLA-A, WRNIP1, NHERF1, DERA, PLA2G4C, DOCK10, LAMC3, CEP295, USP5, BCAS4, STARD8, LPIN2, SPATA18, SCOC, RNF40, MTA1, ZNF550, TJP1, TAPBP, ARID4B, ADCY3, TEX10, CFAP184, CACNA1I, NPIPA1, PARP4, CACNA1E, SPSB3, TMEM214, PNPLA1, SLC7A10, TRPM1, PPT1, ITPR1, IFT54, SEMG1, FMN2, DOCK3, EGR2, CDK11B, MUC4, ELP3, COX4I2, PPHLN1, SLF2, GTF3C1, PANX1, PPP1R16A, ATP10D, NADSYN1, PIK3CA, MAP4, ABCC2, C1orf94

Column: Table1.xlsx-Suppl_Table_S2-Unnamed_6
Genes (151): DGCR6L, CDHR5, TENM1, LAMA3, ARHGAP23, PPP1R9B, TRIO, TXNRD3, CTH, LRRC56, INPP5B, DCTN6, HMCN2, FUT4, ITIH2, CAMK2B, NCAPD2, MAP1A, CACNA1B, ADCY3, ATP8A2, THOC6, CCDC33, DACH2, DNAH9, SLC24A3, RSU1, CDK14, SLC4A4, CAMK2D, KCNJ4, CNOT9, LDB3, RSPH1, PIK3CA, TRIML1, EVA1A, NEDD1, LIG4, LAX1, KRT26, SNX21, MATCAP1, DCLK1, LDHD, C1QTNF9B, SMAD4, KMT2C, ZBTB2, ARHGAP24, SLC35D2, SOX12, SGSM1, KMT2A, TBCD, CYFIP1, NUP205, RIMS1, ITIH1, TIAM1, NCOR1, TTC34, DNAH17, SATL1, PCDHA2, CNTN5, DUSP15, ANPEP, LCORL, KLB, ATE1, ELK1, PHF7, UBTF, ALDH6A1, ULBP3, TEAD4, OR2T4, CAVIN3, GLIPR1L2, SCN3A, CXCR3, EP400, FLVCR2, FSD1, B4GALNT2, PTPN9, AGT, AP2A2, COL5A1, KCND3, MYOM2, RHBDL1, APCDD1, CORO6, ZNRF4, LLGL1, DPCD, TTC28, TECTB, LILRB1, TRIM7, FOXA1, LRP4, MUC19, ABHD11, DIPK2B, SURF4, OSBPL5, LOXHD1, PES1, AHNAK, ATP2A2, ADGRB1, STOX2, TRIM44, SIRT6, ARMC9, KCNT1, RNF10, DPYD, MASP1, PPCS, STK25, NUDT10, SF3B3, FARP1, ASB10, ZCCHC12, RNF20, WASHC5, PLEKHO1, TUBGCP2, FN1, IRAK1, ACADL, DNAH11, TENM4, BRD3, SEPSECS, WNK1, DNAAF5, ABCA3, PLCG2, ERN1, TACC3, PDIA2, SH3RF3, DIPK2A, SH2D2A, PISD

Column: Table2.xlsx-Supplementary_Table_S6-Supplementary_Table_S6_Summary_of_differentially_expressed_genes_in_IDC_relative_to_gILC_according_to_RNA-sequencing
Genes (241): SLC14A1, ST6GALNAC5, ARFGEF2, MYH4, SHROOM3, IGFN1, NBAS, AHNAK2, ZNF586, SEMA3E, C10orf105, PMS2, RFX6, CDC73, MYRFL, ADAM9, MLPH, NF1, LAMA3, PIKFYVE, NBPF12, CDAN1, MYO5A, AFG3L2, TAP1, MTR, HRNR, VWF, ALMS1, FBN2, ZNF708, OR52D1, ZNG1B, RP1L1, PRPF8, LAMA1, DDR2, LRP1B, GPR17, MALRD1, WASHC5, MYH13, ZNF705G, MYH2, ITGA4, CSMD3, ATR, XPOT, RYR2, KDM4E, ANKRD36B, SPTA1, POLR3A, COL4A5, MUC20, SH3TC2, OR2A7, NOP16, SLC6A15, CHRNA1, PCLO, NBPF10, TMPRSS15, KIR2DL3, GUCY2C, DTNA, RAB40A, ZC3H11A, PZP, CFHR3, PCSK7, FBN1, ANKRD30B, ANKRD36, HEATR5B, MMP3, SLC1A7, RPTN, SLC40A1, SPATA31A6, POMGNT1, MMP12, MAP3K1, RANBP2, VCAN, TREH, DPY19L2, SLC38A11, TBC1D30, ERBB4, PRPF40B, CALCRL, WIPF1, FAM90A20, POTEC, ZNF705A, KIF26B, NEBL, MYH7, TCF4, TTC21B, PDE4B, ZNF486, TRPM6, CUBN, MIB2, ASPM, TMEM135, NTRK2, HMGCS2, UGT2B7, MYH8, CRMP1, GRIP1, HLA-DPA1, POTEJ, UBR5, POTEI, ITPR1, PPM1H, ZNF587, DMD, OR51I2, LRP2, ABCA13, CFHR4, ANK2, ZNF711, CRB1, PARP1, WRN, CR1L, TRPM1, ZNF43, NOMO2, CPS1, MYH3, DIAPH3, CTAGE9, DNAH5, SPATA31A3, NAT1, KRR1, CR1, FGF14, MON2, HMCN1, CFTR, SPATA24, ZNF45, DST, UBR1, LYST, RAB3IP, GDF9, PHYHIPL, HK1, SLC39A6, PPIAL4G, FLG, MACF1, HUWE1, SACS, HERC1, CFH, ABCC9, NDUFS2, CASP6, FCGR1A, ATP2A1, PKHD1, KHK, ADK, BRIP1, TNXB, MYH1, COL6A1, SLC38A4, RIOX2, ZFYVE26, UMOD, RBBP8, PIGK, XDH, CSTF2T, NUDT6, OR51B6, LRRN3, DICER1, ALS2, MTERF4, FRS2, IL3RA, SMG1, TAF2, DNAH14, GP6, EMC3, BBS9, GRIN2A, ZNF658, PCDH15, RUNX1, PROB1, MATCAP2, ATP7B, PRUNE2, PTPRB, MUC16, POLR2B, GALNT1, ELP1, PLXNB3, MYO3A, CFHR5, COL7A1, ITGB7, OR51Q1, SLC35F2, MTRR, CHL1, DNAH8, MMP13, CBLB, KIF7, HNF1B, CMTM2, BLTP1, TPO, SCN3A, CFHR1, FLG2, OR51M1, ADGRV1, UBR4, TYR, GK3, FANCM, DMBT1, ZBTB24, CALD1

Column: Table3.xlsx-Supplementary_Table_S7-Supplementary_Table_S7_Summary_of_HNF1B_target_genes_of_differentially_expressed_genes_in_IDC_relative_to_gILC_according_to_RNA-sequencing
Genes (8): ESR1, HSPD1, UGT1A1, NR4A1, GLRX, ERBB4, BAG1, PIK3CG
